Paper: PMC11656870
Source: Rummagene, which extracts columns of genes from supplementary tables. Genes are given as human symbols even where the study used another organism, and not in the table's order.

Column: 13148_2024_Article_1792.nxml-Table_2-Unnamed_3
Genes (19): ACAA2, CAMSAP1, CBLB, CFAP77, CPEB3, DAP, GRAMD1C, INO80, KRTAP4-8, MAD2L1, MAP3K2, PTCD3, RASA3, RBFOX1, RBM39, SKAP2, SLC39A1, TRIM43, TRMT11
